Paper: PMC8986003
Source: Rummagene, which extracts columns of genes from supplementary tables. Genes are given as human symbols even where the study used another organism, and not in the table's order.

Column: pone.0266478.s001.xlsx-GlyGly_K_Sites-Gene_names
Caption: proteins (ANKRD13A, SMIM14) and DNA damage response factors (DDB1, WRNIP1) (Fig 2A and 2B, **S1 Table**)  Quantified ubiquitylation sites.(XLSX)  Click here for additional data file
Genes (561): SRP14, INTS7, IFITM1, HNRNPD, MSN, POLI, RPLP0, HSP90AA1, FKBP8, IMPDH2, STX8, HTRA2, PPIA, PSMD1, NAPA, KHSRP, DCAF4, PSMC4, ARPC4, ADCY1, PGD, ACSL1, DCXR, DDOST, VCP, OR1I1, RPL3, VAMP7, VPS26A, PTRH2, YBX1, FDPS, PSMD10, ACOX3, TALDO1, PPP1R27, UBA3, TUBA4A, PTTG1IP, USP3, GSTP1, RAD21, HM13, COPA, NDC1, INPP5D, PSME3, DESI1, CUL5, TCEAL4, ILF3, VTI1B, ERH, TUBB, FAF1, SLC7A5, PCM1, GAPDH, STXBP2, CYRIB, VRK3, TM7SF3, SUPT5H, DDI2, USP22, DNAH17, HERC1, SLC2A6, ILF2, CD44, TRIP12, ARL6IP1, SLC29A1, TOR1AIP1, HNRNPK, CDIP1, PSMD2, NSFL1C, MCMBP, TOMM7, NETO2, MIB1, APLP2, NFYC, WWP2, TRMT112, DOCK2, S100A6, CYP1B1, ITCH, EPN1, ANXA5, SCAMP3, ETNK1, HAT1, NDFIP2, GNE, DCUN1D1, ANXA6, FABP5, PSMA2, NUCLEOLIN, MICAL1, MIOS, UBQLN2, CCT2, CLNS1A, LAPTM5, ARL8B, SLC38A2, SMAD3, P2RY8, NAE1, RCC2, CCDC50, RPS17, PSMD7, LTV1, EPHA7, PLD3, RPL30, THTPA, CAP1, HSPD1, VPS13C, HSP90B1, PTK2B, FASN, TYROBP, SEC24C, JAK1, TXNDC17, PKM, RPS26, SNX3, ATP5F1B, IDE, RPL11, PDCD6IP, ATXN10, PTMA, WDR6, TTC3, SSRP1, CLINT1, FKBP4, RANBP1, UBA1, CAPG, MYSM1, ATXN3, GGA3, DRG1, NACA, IGF2BP2, TMSB4X, REEP3, USP24, PRDX2, UFD1, COPS8, QKI, ANAPC1, ASXL2, MORC3, PEBP1, GTF2A1, PPP1CA, RABEP2, LMNB2, SRSF1, VAT1, CLCN4, TSG101, SET, CORO1A, SSB, SLC3A2, ARL6IP5, ALDOA, SCP2, ANKRD13A, SPRTN, BABAM2, TMEM87A, ANP32E, TTYH3, SLC19A1, TOLLIP, IDI1, RAC1, TIAL1, TPM3, USP11, IL3RA, SYNCRIP, LYPLA1, XIAP, PI4K2A, CNTLN, CHIC2, POLR2B, DNAJA1, LSS, TAP2, CYB5R3, ANKRD27, ITGAL, FADS2, GAK, RAD23A, USP13, DCK, ARHGDIA, CCDC27, PSMA6, SLC2A5, LARP1, MSMO1, ACTL6A, SF3A1, S100A4, MTDH, YWHAQ, GRB2, CCAR2, PTBP1, RPL7A, ZFTRAF1, FAF2, PSME2, ADSS2, PRKAR1A, CD81, USP15, DNMT1, XRCC5, DENND3, HNRNPA1, RPS9, GCN1, APEX2, POMP, RABGEF1, PSMD3, TOM1L2, EIF3L, PFN1, LAMTOR1, PCBP1, STAM2, LMNB1, VAMP8, EID1, PSMG2, IRF8, PPP2R1A, UBFD1, THOP1, TMBIM6, HMGCR, UBXN1, XPC, SLC1A4, PEX19, AKR1B1, SEC23IP, RPS13, HNRNPR, PSMC5, PLAA, ANO6, DOCK8, ARL15, CCT8, GDI2, PYGL, TPI1, RPS27A, PSMC6, XPO1, TMPO, POLR2A, MCM6, AGPAT5, LDHA, CPNE3, TRIM28, DDB1, TKT, TMED9, SLC43A1, RRM2, MAN2B1, NIN, SLC12A7, PSMC2, OTUB1, BUB3, RAC2, TIMM8B, TRAPPC1, TOM1, CARD8, OXNAD1, PCBP2, PFDN6, SCAMP1, SLC38A5, HNRNPL, H1-10, HNRNPU, AUP1, VDAC3, RAD18, SLC16A3, CNOT1, TSN, SAAL1, ELP3, ENO1, PSMA1, RPS10, CSTF2, TIMM13, LEO1, SLC43A3, TKTL1, RPS18, UCK2, TARS1, KIF5B, SLC1A5, RPL13, CLIC1, CCNDBP1, TXNL1, ACTBL2, MYL6, ITGB1, CHMP1B, PSAT1, MORF4L1, PFKFB3, RPL9, VDAC1, MYO6, ITM2C, HNRNPM, SPART, CLIC4, ZMPSTE24, DYNC1H1, GMPPA, YWHAG, PLEC, LMNA, TRAF3, PARP10, ZUP1, SF1, NGLY1, PRPF8, NARS1, ITGB2, RPS12, MAT2A, SIDT2, PCLAF, PDCD5, VPS16, BUD23, SNU13, RPL6, TMEM209, MCM7, SLC22A16, RPS8, UBQLN1, FOXJ3, UBXN7, CYC1, USP16, CALCOCO2, ACLY, RAB24, PSMC3, RPS15A, TCP1, GMFG, USP9X, RNF5, GNAS, CCT3, BIRC6, YWHAB, NUP98, ATP2B4, TMEM59, LAT2, DHODH, FNDC1, UBA7, FANCI, SLC38A10, RPL27, ARHGEF40, ADRM1, ACSL4, G3BP2, CMIP, CDKN1A, TAX1BP1, AMBRA1, DHX9, EIF4A1, MATR3, MFN2, AP2S1, CDC123, MYO1F, COPE, BASP1, MYO1G, UNC50, USP4, PRMT2IP, PRMT1, RHOT2, TMEM222, SLC44A1, GSN, SLC2A1, SND1, PIK3CD, RACK1, ARHGDIB, RAD23B, CDK6, SMIM14, DTX3L, RPL10A, UBE2M, WARS1, HSPA8, PSMD13, PPP2R2A, HMOX2, RPS2, BTBD2, GYG1, PIEZO1, SLC39A3, PABPC1, RPL24, PSMA7, PSMD4, MTO1, USP19, FCER1G, CAPRIN1, SMARCC1, EPB41L2, SEC22B, UBE3A, SNRPD2, TUBB4B, P4HB, G6PD, SCAF1, DCTN4, YWHAZ, EPS15, ATP13A1, THSD4, RARS1, EML3, UBC, FLNA, SYAP1, DERL2, SAMHD1, UBA6, ILRUN, ACTR2, TAB1, RANGAP1, ABCE1, RAB5C, PGK1, NCAPD2, NUP155, PCNA, CSTA, SNRPF, SYNGR2, VSIR, CSDE1, SQSTM1, USP25, SRSF3, RPLP2, USP5, EEF2, PRKDC, RPS20, NUP160, SMC1A, SF3B1, RBMX, PPM1B, CAPZA1, RER1, YWHAE, CCDC93, HSP90AB1, ACTR8, SDSL, BSG, TXNIP, EPS15L1, NAA50, FUNDC1, CLUH, RPS3, TSPYL1, SRSF7, SYNGR1, SRSF9, TEF, HUWE1, MCM4, MS4A6A, PSMA3, RUFY1, MTX1, GNAI2, ZNRD2, WRNIP1, RPS7, SHKBP1, RBCK1, CCT7, ARCN1, RAB2A, ACTR3, PSMB3, NDUFA8, CDC37, EIF3A, LDHB, RABAC1, TASL, SHARPIN, UBE2N, SUB1, OGT, TECR, TMSB10, MAN2C1, HBS1L
